Paper: PMC9829177
Source: Rummagene, which extracts columns of genes from supplementary tables. Genes are given as human symbols even where the study used another organism, and not in the table's order.

Column: ppat.1011039.s008.xlsx-Panther_Analysis-Unnamed_2
Caption: even though greater spectral counts were seen in sTWT than in the control samples (**S1 Dataset**)  sTWT- and sTLTSD-proximal host proteins identified by Bio-ID.(XLSX)  Click here for additional data file
Genes (91): ACAA1, AP1S1, ARPC5, BAG3, BCAP31, BPHL, BRD7, BRD9, BTF3, BUB1B, BUD31, CALD1, CALM1, CD2AP, CHAF1B, CLINT1, COPZ1, COX5B, CUX1, DEK, DGCR8, DPP9, DSC1, EPN1, FAM3C, FNBP1, GAR1, GNAI2, GOPC, GPD1L, GSK3B, GSPT2, HLA-C, HMOX2, IPO11, ISY1, JUN, KIF23, KIFC1, KLC3, LIN7A, LSM2, MAP1A, MAX, MED18, MED30, MFAP1, MPRIP, MRTFA, MRTFB, MT-CYB, NCAM1, NOP10, NQO2, NTMT1, NUP62, OSGEP, PARN, PHAX, PLIN3, POLR2C, PPP1R2, RAB31, RAB32, RBM26, RBP1, REPS1, RHOG, SCAF8, SCYL1, SEPTIN6, SF3B2, SF3B6, SNRPD1, SPAG7, STMN1, SUPT4H1, TIA1, TIMM9, TPM3, TPM4, TRMT1L, TWF2, TYRP1, UBE4B, UBXN7, YAP1, YLPM1, ZC3H4, ZMAT2, ZNF24

Column: ppat.1011039.s008.xlsx-Unique_to_sT_WT-Protein_ID
Genes (95): AAMDC, ALMS1, AP1S1, APC, APOO, ARL8A, ATP5F1E, BCAP31, BICD1, BICD2, BRD4, BRD7, BRD9, BRK1, BUB1B, CDCA2, CDCA5, CENPE, CENPF, CENPU, CHAC2, CHAF1B, CIP2A, CLINT1, CLSPN, CUX1, DAXX, DEK, DGCR8, DPP9, EP400, EPN1, ESF1, ESS2, FAM3C, FNBP1, GOPC, GPD1L, GSK3B, GTSE1, HLA-C, HMOX2, IPO11, ISY1, JUN, KIF23, KIFC1, KLC3, LIN7A, MAP1A, MAP4, MED18, MED30, MPRIP, MRTFA, MRTFB, MT-CYB, MTDH, NCAM1, NCLN, NEDD8, NOSIP, OSGEP, PARN, PCM1, PHRF1, POLR2C, RAB31, RBM26, RBP1, REPS1, RHOG, SCAF8, SCYL1, SF3B2, SF3B6, SNRPD1, SPAG5, SPC25, SUPT4H1, SYF2, TACC3, TIMM9, TMF1, TOMM34, TRMT1L, TWF2, UBE4B, UBL4A, WDR11, WDR44, YLPM1, ZC3H4, ZNF24, ZWINT

Column: ppat.1011039.s008.xlsx-Unique_to_sT_LTSD-Protein_ID
Genes (10): CHCHD4, CHMP5, COPRS, FBXW7, PCBP3, PKP1, POF1B, PYM1, RAB5A, TPD52

Column: ppat.1011039.s008.xlsx-Common_to_sT_WT_and_sT_LTSD-Protein_ID
Genes (63): ACAA1, ARPC5, BAG3, BOD1, BPHL, BROX, BTF3, BUD31, CALD1, CALM1, CD2AP, CDV3, CFDP1, COA7, COPZ1, COX5B, CWF19L1, DSC1, EDF1, ENSA, GAR1, GINS3, GNAI2, GSPT2, LSM2, LUC7L, LZIC, MANF, MAPT, MAX, MED19, MFAP1, NELFE, NOP10, NQO2, NSRP1, NTMT1, NUP62, PAWR, PCNP, PHAX, PLIN3, PPP1R2, PRCC, PSME3IP1, RAB32, RAB8B, RTN3, SKA3, SPAG7, STMN1, THOC7, TIA1, TIMM13, TPD52L1, TPD52L2, TPM3, TPM4, TYRP1, UBAP2, UBXN7, YAP1, ZMAT2
